Paper: PMC8283172
Source: Rummagene, which extracts columns of genes from supplementary tables. Genes are given as human symbols even where the study used another organism, and not in the table's order.

Column: ACN3-8-1456.nxml--HGNC_ID
Caption: had significantly increased levels in AD patients compared with controls in cohort 4 (Table **5**)  Significant p‐values for comparison of sample groups in cohort 3 and cohort 4. All group comparisons not displayed were non‐significant for all six proteinsAD versus ControlAMPHAQP4ARPP21GAP43NEFMSNCB
Genes (6): AQP4, NEFM, ARPP21, SNCB, AMPH, GAP43
